Paper: PMC9089447
Gene lists read by software from the paper's tables and supplementary files (Rummagene). Names were converted to human gene symbols, whatever the organism studied; row order is not kept.

Column: NIHMS1779046-supplement-Supplemental_Table_S1.xlsx-Sheet1-Unnamed_4
Caption: DEG, of which 891 had upregulated, and 672 downregulated expression in LNCaP-ProL1– versus LNCaP (**Supplementary Table 1**)
Genes (1130): A4GALT, AADAT, ABCA1, ABHD1, ABI3, ACADL, ACER3, ACSL4, ACSM1, ACSS3, ACTA2, ADAM12, ADAM28, ADAM7, ADAMTS1, ADAMTSL5, ADAP1, ADCY1, ADGRG6, ADH1C, ADM2, ADORA2B, ADRA1A, ADRA2A, ADRA2C, ADRB1, ADRB2, AGAP2, AGR2, AGRN, AHNAK2, AHR, AIDA, AK3, AKAP3, AKAP5, AKAP7, AKR1C3, ALCAM, ALDH1L2, ALDH5A1, ALPK2, ALX4, AMHR2, AMOTL1, AMT, AMTN, ANGPT2, ANK1, ANK3, ANKRD31, ANKRD34B, ANO7, ANO9, ANTXR1, AOX1, AP1B1, APCDD1, APLP1, APOL3, APOL6, ARC, ARHGAP10, ARHGAP20, ARHGAP21, ARHGAP9, ARHGDIG, ARHGEF25, ARHGEF6, ARK2C, ARL13A, ARL6IP6, ARMCX4, ASB11, ASB9, ASIC3, ASRGL1, ASS1, ASTL, ASTN1, ASZ1, ATAD3C, ATF5, ATOH1, ATOH8, ATP10D, ATP11A, ATP11C, ATP1B1, ATP2C2, ATP6V0A4, ATP8A1, AUTS2, B3GNT6, B4GALNT3, B9D1, BANK1, BASP1, BATF2, BCAN, BCL2, BDKRB1, BEND6, BEST1, BEST4, BEX5, BICD2, BLNK, BMERB1, BMP4, BMP6, BMP8B, BMPR1B, BOK, BRINP1, BTN3A1, C10orf143, C19orf81, C1QTNF3, C1QTNF9B, C3orf18, C3orf52, C8orf34, C9orf43, CA12, CABP4, CACNA1H, CACNA1I, CACNB1, CACNB2, CACNG4, CADM1, CALCRL, CAMK1D, CAMK2B, CAMK2D, CAMK2N1, CAP2, CAPN5, CAPN9, CAPS2, CARMIL2, CASP10, CAVIN1, CBLN2, CCDC141, CCDC159, CCDC191, CCDC30, CCDC7, CCDC74B, CCDC80, CCNO, CCR4, CCT6B, CD163L1, CD164L2, CD8A, CDC42EP3, CDH26, CDH8, CDIP1, CDKN1A, CDNF, CENPQ, CENPV, CEP290, CERK, CERS6, CFAP107, CFAP43, CFAP46, CFAP54, CFAP91, CFD, CFHR3, CHORDC1, CHPT1, CHRNA7, CHST15, CIART, CIB2, CIMAP1D, CKM, CLEC7A, CLGN, CLMB, CLU, CLYBL, CMTM8, CNGB3, CNKSR2, CNKSR3, CNTD1, CNTN3, CNTNAP4, COL26A1, COL4A3, COL4A4, COL5A2, CPLANE1, CPNE5, CRACD, CRACDL, CRIM1, CRIP2, CRISP3, CRYAB, CSRNP3, CSTA, CTNNA2, CTNNA3, CTSC, CTSF, CXCR4, CYB5R2, CYP11A1, CYP2E1, CYP3A7, CYP4B1, CYP4F8, CYRIA, DAB1, DAB2IP, DAPK1, DAPL1, DCHS1, DDAH2, DDC, DDTL, DDX60L, DEFB132, DENND2A, DGKB, DGKK, DGLUCY, DHFR, DHRS2, DHRSX, DIO1, DIPK2B, DISP1, DLAT, DLEC1, DLG4, DLX1, DMGDH, DNAAF11, DNAH3, DNAH9, DNAI7, DNAJC15, DNAJC6, DNALI1, DNASE1L3, DNM3, DNMT3A, DOCK3, DPP4, DPYSL4, DSC1, DSC2, DSC3, DSE, DSEL, DTNA, DTX3, DUSP2, DUSP9, DYNC1I1, DYNC1I2, DYNLT2B, DYNLT4, DZIP1, DZIP3, EAF2, EBF2, EDN2, EFCAB6, EFNA5, EFS, EHHADH, EIF3C, EIF4E3, ELF2, ELF4, ELF5, ELFN1, ELL2, ELMOD1, ELOVL2, ELOVL3, ELOVL4, ELOVL5, EMID1, EMX1, ENHO, ENTPD3, ENTREP2, EOMES, EPAS1, EPB41L2, EPB41L3, EPB41L4A, EPDR1, EPHA3, EPHA5, EPHX4, ERVMER34-1, ESRRG, ETNK2, ETV1, EYA2, F5, FADS1, FADS2, FAM110B, FAM110C, FAM131C, FAM149A, FAM169A, FAM20C, FAM216A, FAM217B, FAM229B, FAM3B, FAM3D, FAM47E, FAS, FASTKD1, FAXDC2, FBLIM1, FBLN2, FBXL7, FBXO32, FBXO36, FCGBP, FCGR1A, FER1L6, FERMT1, FEV, FGF13, FGF21, FGFR3, FGL1, FIBIN, FKBP5, FLG, FMN1, FN1, FNDC11, FNDC4, FOLH1, FOXB2, FOXG1, FOXL2, FOXL2NB, FOXN4, FRAS1, FRMD3, FRMD4B, FRMD5, FRMPD3, FRY, FSBP, FSD1, FSD2, FSIP2, FSTL1, FUCA2, FUOM, FUT1, FUT3, FUZ, FXYD5, FZD2, FZD4, FZD9, GABRA3, GABRE, GABRG2, GBP1, GBP2, GBP3, GCG, GCKR, GCNT2, GFPT2, GGN, GGT1, GGT6, GHDC, GHRL, GIMAP2, GJB2, GLIPR1L2, GLIS2, GLOD5, GLS2, GLYATL2, GNA14, GNAI1, GNAL, GNGT1, GP2, GPC3, GPCPD1, GPLD1, GPNMB, GPR19, GPR27, GPRC5B, GPRIN2, GRIK2, GRIK5, GRIN3A, GSTA1, GSTA2, GSTT2, GSTT2B, GUCY1B1, GXYLT2, H1-2, H2AC13, H2AC16, H2AC17, H2AC19, H2AC6, H2AC8, H2AJ, H2BC11, H2BC12, H2BC18, H2BC21, H2BC5, H3C10, H4C14, H4C16, H4C8, HACD2, HAP1, HBQ1, HDIP1, HDX, HECTD2, HENMT1, HEPACAM, HEPH, HERC5, HES1, HES2, HESX1, HEY1, HFM1, HGD, HLA-B, HLA-C, HLA-DMA, HLA-DPA1, HLA-F, HLF, HNF4G, HOXA10, HOXA11, HOXA9, HOXB5, HOXC12, HPCAL4, HPGD, HPSE, HRNR, HS3ST1, HS6ST2, HSD17B2, HSPB8, HSPG2, HTR2C, ID1, ID2, ID3, IFI16, IFI27L1, IFI27L2, IFI35, IFIH1, IFIT2, IFITM1, IFITM2, IGF1, IGFBP2, IGFBP3, IGIP, IGSF21, IGSF5, IKZF4, IL17C, IL1R2, IL1RN, IL23A, IL36RN, IMPG1, INAVA, INHBB, INHBE, INPP4B, INTS6L, IQUB, IRF7, IRGM, IRS1, ISM1, ISM2, ISYNA1, ITGA2B, ITGA7, ITGB7, IVNS1ABP, KASH5, KATNAL2, KBTBD11, KCNAB1, KCND2, KCNG1, KCNH2, KCNH8, KCNJ2, KCNK1, KCNK6, KCNQ2, KCNU1, KDM4D, KHDC1, KIAA0040, KIF12, KIF26A, KIF5C, KIRREL1, KITLG, KLF8, KLHL13, KLHL3, KLHL4, KLK2, KLK3, KPNA3, KREMEN2, KRT14, KSR2, LAMC1, LARP6, LASP1, LCA5, LCN12, LDLRAD4, LEF1, LEKR1, LEPR, LETM2, LGALS4, LGI2, LGR6, LHB, LIN7A, LINGO3, LMTK3, LONRF2, LONRF3, LOXL1, LPAR3, LPCAT2, LPIN1, LPP, LRFN2, LRG1, LRP4, LRRC10B, LRRC26, LRRC37A3, LRRC75A, LRRIQ1, LRRIQ3, LRRTM3, LSM6, LTBP2, LUZP2, LXN, LYPD6B, MADCAM1, MAF, MAGEA1, MAGEA10, MAGEA4, MAGEA8, MAGEB6, MAGEC1, MAGEC2, MAGEE2, MAGI2, MAK, MALT1, MAN1A1, MANEA, MAP1A, MAP1B, MAP2, MAP3K5, MAPK10, MAPK13, MAST1, MAST4, MAT1A, MCC, MCF2L2, MCTP1, MDGA1, MDK, MED12L, MEIOC, MGAT3, MGLL, MINDY1, MLXIPL, MMP15, MMP16, MOB1A, MORN3, MS4A8, MSMO1, MSRB3, MST1, MT1F, MUC4, MYBPC1, MYEF2, MYH14, MYH15, MYO1F, MYO7A, MYOT, MZB1, NAP1L3, NAPSA, NAT2, NATD1, NAV3, NCALD, NEB, NEBL, NEFL, NELL2, NETO2, NEU4, NEXMIF, NFATC2, NFATC4, NHLRC1, NICN1, NIPSNAP3A, NIPSNAP3B, NLGN2, NLRC5, NLRP11, NME5, NMNAT2, NMU, NNT, NOD1, NOD2, NOS3, NOVA1, NOX5, NPC1, NQO1, NRSN2, NRXN3, NTNG1, NUDT7, NUP93, NXF2, OAS1, OASL, OAT, OBSL1, ODAM, OGFOD2, OLFM1, OMP, OOEP, OPRK1, OR51E1, OR51E2, OR52E6, OR5B2, OR8G3, ORAI2, OSCAR, OSMR, P2RX5, P2RY2, P3H3, PABPC5, PACS1, PAGE1, PAK1, PAOX, PAPSS1, PAQR8, PARP8, PARVA, PATE2, PAX2, PCDHAC2, PCDHB12, PCDHB13, PCDHB6, PCDHGA10, PCDHGA12, PCDHGA6, PCDHGB3, PCLO, PCOLCE, PCSK1N, PDE10A, PDE4D, PDK2, PDX1, PDZD4, PDZK1IP1, PEG10, PGBD1, PGC, PGCKA1, PGLYRP2, PHGR1, PHLDA1, PHLDB2, PHOSPHO2, PIAS1, PIBF1, PIH1D2, PIK3R5, PITPNM3, PITX2, PKD2L2, PKIA, PKIG, PKNOX2, PLA1A, PLA2G4E, PLA2G7, PLCB2, PLCB4, PLCH1, PLD1, PLEKHG4, PLEKHG4B, PLEKHG6, PLEKHS1, PLGRKT, PLK2, PLP1, PLP2, PLPP2, PLSCR1, PLXND1, PMEPA1, PMS1, PNMA2, PNMA3, POF1B, PPIL6, PPM1E, PPP1R13L, PPP1R18, PPP4R4, PRAC1, PREX2, PRIMA1, PRKD1, PRKN, PRLR, PROB1, PROCR, PRPH, PRR16, PRRT3, PRSS1, PRSS27, PSMD5, PTGER4, PTGFR, PWWP3B, PXDC1, PXDN, PYGL, PYROXD2, QNG1, QSOX1, RAB31, RAB36, RAB39B, RAB9B, RAET1E, RALYL, RAPGEF4, RASAL3, RASGRF1, RASGRF2, RASGRP1, RASSF6, RBM24, RBM3, RBM43, RBPMS, RBPMS2, RDH10, RDH16, RELN, RENBP, REPS2, RETREG1, RFX3, RFX6, RGS1, RGS16, RGS4, RGS5, RHEBL1, RHOBTB1, RHOU, RIMS1, RINL, RIPOR2, RLN1, RLN2, RMND5A, RNF103, RNF112, RNF125, RNF150, RNF207, RNF217, RNLS, ROBO3, RPE, RPH3AL, RPL10L, RPS17, RPS4Y2, RTEL1, RTL5, RTN4RL1, RUNX2, S100P, S1PR2, S1PR3, SACS, SALL2, SAMD12, SAMD4A, SAMD5, SAMD9, SAXO5, SCARF2, SCD5, SCGB1D2, SCN1A, SDC1, SDC2, SDK1, SDK2, SDSL, SECTM1, SELENOP, SELL, SEMA3B, SEMA3C, SEMA4G, SEMA6B, SEMG1, SEMG2, SERPINE2, SERPINI1, SGCZ, SGK1, SGK2, SGSM1, SH2D2A, SH3GL2, SHANK1, SHC2, SHC4, SHFL, SHISA3, SI, SIPA1, SIRPA, SLC10A7, SLC13A3, SLC15A2, SLC16A14, SLC16A3, SLC16A7, SLC16A9, SLC1A1, SLC22A31, SLC23A2, SLC24A5, SLC27A2, SLC29A2, SLC2A12, SLC30A1, SLC37A2, SLC38A4, SLC39A2, SLC44A4, SLC45A2, SLC49A3, SLC52A3, SLC5A4, SLC5A6, SLC6A17, SLC6A19, SLC6A3, SLC6A6, SLC71A1, SLC9A9, SLC9B2, SLITRK3, SLPI, SMAGP, SMO, SMOC2, SNAI1, SNAI2, SNAP91, SOCS2, SOCS5, SOD3, SOHLH2, SORL1, SORT1, SOX18, SOX8, SOX9, SP100, SPAG16, SPART, SPATA31F1, SPATA31H1, SPATA6, SPEF2, SPHK1, SPOCK1, SPRED1, SPRED3, SPRY3, SPRY4, SPTLC3, SQOR, SRMS, SRRM3, SSBP2, SSH3, ST3GAL6, ST6GALNAC1, ST7, ST8SIA4, STK32A, STK39, STON1, STOX2, STRADA, SUGCT, SULF2, SULT1A1, SWAP70, SYCE3, SYCP2L, SYDE2, SYN2, SYNE1, SYT13, SYT3, SYT4, SYTL2, TAOK3, TBL1Y, TBX15, TBX5, TCEA3, TCF4, TENM1, TENT4B, TERT, TFEB, TFF1, TFF3, TFPI, TGFBR3L, TGM3, TGM4, THRSP, TINAGL1, TIPE1, TLCD2, TLCD3B, TLN2, TLR3, TM4SF1, TM6SF1, TMC6, TMC7, TMEM171, TMEM184C, TMEM205, TMEM266, TMEM37, TMEM45A, TMEM59L, TMEM63B, TMEM79, TMOD2, TMSB15B, TNFRSF14, TNFSF10, TNFSF4, TNS2, TNS4, TOX3, TP53I3, TPBG, TPM2, TPPP, TRIB2, TRIM22, TRIM29, TRIM49, TRIM49D1, TRIM54, TRMT9B, TRNP1, TRPC1, TRPV3, TRPV5, TRPV6, TSHZ2, TSPAN12, TSPAN5, TSPEAR, TSPOAP1, TSSK4, TTC16, TTLL6, TTPA, TUBA1A, TUBB8, TUSC1, TUSC3, TWIST1, TXNIP, TYRP1, UBA7, UBE2L6, UCHL5, UGT2B10, UGT2B4, UGT8, ULBP1, ULK4, UNC13C, UNC45B, UNC5A, UNC5C, UTY, VAV3, VAX1, VCX, VIPR2, VTA1, WAS, WDR76, WFIKKN1, WIPF3, WNK4, WNT8B, WSCD1, WT1, XG, XKR5, ZC3H6, ZCWPW1, ZCWPW2, ZDHHC4, ZFAND4, ZIK1, ZMAT1, ZNF185, ZNF208, ZNF215, ZNF257, ZNF334, ZNF350, ZNF354C, ZNF415, ZNF454, ZNF486, ZNF492, ZNF502, ZNF512, ZNF556, ZNF578, ZNF608, ZNF613, ZNF615, ZNF629, ZNF665, ZNF676, ZNF681, ZNF688, ZNF695, ZNF711, ZNF729, ZNF763, ZNF827, ZNF883, ZP3, ZPLD1, ZSCAN18, ZSWIM5
